Source: Rummagene, which extracts columns of genes from supplementary tables. Genes are given as human symbols even where the study used another organism, and not in the table's order.

Genes (5): FAS, PRKAG2, RELA, RYR2, SLC8A1
Column: v1.xml-Table_7-Protein

Paper: PMC9452483
